Paper: PMC10157272
Source: Rummagene, which extracts columns of genes from supplementary tables. Genes are given as human symbols even where the study used another organism, and not in the table's order.

Column: tkad004.nxml--Unnamed_0
Caption: identified the critical roles of autophagic genes involved in macrophage function regulation in IBD (**Table 1**)  Effects of autophagy-related gene mutations in macrophages on IBDATG16L1IRGMNOD2NPC1GPR65RNF186ULK-1NRBF2OPTNMTMR3ATG5Atp6v0d2
Genes (10): ATG16L1, ATG5, GPR65, IRGM, MTMR3, NOD2, NPC1, NRBF2, OPTN, RNF186
